Paper: PMC12869252 (part 8 of 12)
Gene lists read by software from the paper's tables and supplementary files (Rummagene). Names were converted to human gene symbols, whatever the organism studied; row order is not kept.

Column: mmc1.xlsx-ST8-Unnamed_612
Genes (37): TDP1 AMOT THBS2 RWDD1 CRHBP HEPH THY1 AHNAK2 CD79B HHEX ENPP2 AHCY IL15RA C7 LRRN1 YTHDF3 NFKB1 LEO1 NBN CETN2 SLMAP LAMA4 MZB1 SORCS2 RELT SLIT2 IDUA SERPINE2 AIF1 CD163 ROR1 RASSF2 PODXL CCDC80 ENDOU DDT MCFD2

Column: mmc1.xlsx-ST8-Unnamed_613
Genes (39): SIGLEC10 AKT3 ACTN2 GMFG C2CD2L AP1G2 ADAMTSL2 TFF3 SFRP1 TARBP2 MFAP5 NFKBIE CELSR2 SRPK2 RECK PLIN1 MAP2 PTGR1 CSF1 CLEC7A GIMAP7 FABP3 VASP INHBB ORM1 AIFM1 WNT9A PPCDC CPPED1 SH3BP1 PTPRM LZTFL1 UPB1 PLXDC1 TREML1 STAMBP L1CAM MATN2 SLAMF6

Column: mmc1.xlsx-ST8-Unnamed_614
Genes (38): PI16 HS6ST2 CD300LF CD27 SMNDC1 ASPSCR1 NBN C1GALT1C1 ARHGEF1 CA14 LIF LGALS9 CDH3 AMOT BTD CYTL1 AKT3 SH3BP1 PRUNE2 LY96 SCAMP3 ITGBL1 TNXB SMAD1 AKT1S1 YTHDF3 VPS37A GIPC2 VASN S100P APBB1IP SBSN RNASE4 ITIH4 MILR1 TOR1AIP1 OGN AHNAK2

Column: mmc1.xlsx-ST8-Unnamed_615
Genes (38): TXNDC5 SEC31A CD163 CD58 SYT1 CLEC1B CPPED1 PBLD SFRP1 HEG1 CNPY4 BRSK2 PAFAH2 MZT1 TGFBR3 CDKN1A VIT CDHR1 PPCDC PLAT TOR1AIP1 QPCT TXNDC9 PAK4 DDAH1 CIT INHBB C2CD2L SNED1 KRT18 GFAP USP28 EIF4G3 AZU1 C1RL BCHE IL18 LRP11

Column: mmc1.xlsx-ST8-Unnamed_616
Genes (38): PTH1R SYTL4 PAK4 NCS1 HEPH ITGBL1 CD7 HMGCL TNFSF13 NID2 TNFRSF11B WIF1 DGCR6 AP3B1 CTSS SNCA PTK7 CD22 DPP4 CEACAM3 GBA1 CPVL SMAD1 LAYN MILR1 ANGPTL1 BCAM CSF3 DNMBP PCOLCE TNFRSF19 LCN2 MEGF9 NRCAM CD36 PDGFRA CTSH MAGED1

Column: mmc1.xlsx-ST8-Unnamed_617
Genes (39): PDGFB GIGYF2 VNN1 HBEGF NOTCH2 HTRA2 SNCA DNAJA2 CPM ENAH SCARF2 IDUA MMP7 CD86 PNMA1 HSPA2 CYTL1 C2 CD163 GBA1 ARHGAP25 CD4 SERPINF2 PAFAH2 BRSK2 NIT2 TDP1 PKD2 FUOM PI3 VAMP8 MCTS1 FAP PCBD1 NACC1 SDC1 NFASC PRKAR2A IFT20

Column: mmc1.xlsx-ST8-Unnamed_618
Genes (40): RAB27B CD22 PRKAR2A NTRK2 CPVL PLAU SYTL4 MTDH NHLRC3 PDGFB TDP1 CD99L2 NPTXR NFE2 PAG1 CNPY4 MAMDC2 NBN LRRC25 FETUB SFRP4 CDC26 NFKBIE RNF41 MAN2B2 VSTM2L PLAT ST6GAL1 MB CLEC14A TEK L3HYPDH TNC MTUS1 CD27 FTCD CTSO GFAP TPPP3 CRHBP

Column: mmc1.xlsx-ST8-Unnamed_619
Genes (39): TFPI2 EPHA1 NFKB1 AOC3 RRM2B LSP1 ACOX1 YOD1 TNFSF13 KLKB1 GPRC5C PPP1R14A LETM1 SDC4 USP28 AMFR ICAM2 CLEC10A VAMP8 CELSR2 PPCDC TINAGL1 PTPRS TPPP3 RGCC PILRA CFI HSPA2 PMS1 RBFOX3 CD209 DNPEP ANG OGFR GIGYF2 PAK4 IGSF9 ACTN2 NADK

Column: mmc1.xlsx-ST8-Unnamed_620
Genes (38): PLAT SNCA SFRP4 FLRT2 ITGAM IGSF21 CA14 GAS2 RNF41 PHYKPL SMAD2 FGFR2 BNIP2 FCGR2B HYAL1 LILRB2 TNFRSF19 PLXDC1 SIT1 C1QL2 ALCAM CD86 PPP1R12A VSTM2L ATG16L1 CPQ GRP SCT FAP AIF1L LILRA5 DYNLT1 SEZ6 OSMR GGT1 AOC3 DNM3 SELE

Column: mmc1.xlsx-ST8-Unnamed_621
Genes (37): SCG2 SCAMP3 CXCL10 ADAMTSL4 SPON2 VWF BCL2L11 SUSD5 TNC TRIM24 STAMBP REPS1 CNPY4 CD93 TNFRSF4 C1QA CHGB CD2AP CEP85 NTRK2 CTHRC1 FKBPL ANGPTL7 CPVL MB C2 PRSS22 GPD1 IL17D CSF1 LRIG3 FDX1 KRT19 YOD1 PDGFC RRM2B PKD2

Column: mmc1.xlsx-ST8-Unnamed_622
Genes (39): ITGB6 RETN DAPK2 LGALS9 TTF2 LATS1 PILRA ATG16L1 LBR SEC31A TXNDC15 FLT3LG COMT DTNB LETM1 TCN2 IFNLR1 AHCY ANGPTL2 ESYT2 PAK4 TPK1 RGMB KRT19 VAMP8 CCDC134 RTN4R GGT1 PODXL2 ANG SELPLG HCLS1 GDNF SMAD2 SEMA7A TPSAB1 ACRBP IRAK1 CFB

Column: mmc1.xlsx-ST8-Unnamed_623
Genes (39): SPP1 KCTD5 CHI3L1 OSMR CAMKK1 CXCL3 ISM1 LGALS9 CEP85 SLITRK1 SCGN ABCA2 FGFR2 IGBP1 ATG16L1 SERPINI1 CD2AP DDHD2 C4BPB AKT3 IL33R HGF NOTCH3 GLIPR1 LATS1 VSTM2L WIF1 COMP XG MAN2B2 HCLS1 BCHE SNCA VMO1 PYDC1 ITGAV CD300LG TXLNA SLITRK2

Column: mmc1.xlsx-ST8-Unnamed_624
Genes (38): CD34 SEMA6C PCDH7 RTN4R NOTCH3 NIT1 LEO1 NCS1 CDH1 BCHE CLEC1B EP300 GGT5 ITGA2 FRZB DHRS4L2 ITGAL APOL1 PCDH1 TNC ASPN USP25 NUMB DAPK2 KDR GP1BA AIF1 AIF1L SLITRK1 CEACAM1 LRIG3 CTBS ESYT2 FABP5 ARHGAP25 AGR3 YOD1 CD302

Column: mmc1.xlsx-ST8-Unnamed_625
Genes (38): EPS8L2 PKD1 CDC26 ATG16L1 LACTB2 NINJ1 CALB2 NUDT5 DNAJB14 HMOX1 PTGR1 IGBP1 ENDOU GFER LILRB2 KDR NUMB BAIAP2 EPHB6 CPM LCN15 MAMDC4 PADI2 SLAMF8 AP1G2 TGFBR1 MAPK13 CEACAM19 PTPRK VAMP8 SORT1 ST6GAL1 GGH ABHD14B TNFRSF4 FARSA CDA IFNLR1

Column: mmc1.xlsx-ST8-Unnamed_626
Genes (38): HNMT NMNAT1 SCARF1 DNPEP FKBPL SCRN1 CLEC4A VSTM2L NID1 COL6A3 PODXL2 SNAP25 SNX5 CGREF1 SLAMF8 CES1 KLKB1 ISM1 AMOT CD38 SWAP70 SELPLG CPA1 GBA1 DDR1 CALB2 CD2AP BCAT1 CD300LF RCOR1 AKAP12 EFHD1 ADAMTS4 TIPE2 TPK1 MAP2 APOBR PDGFA

Column: mmc1.xlsx-ST8-Unnamed_627
Genes (36): FGFBP3 QSOX1 EPHB4 IL6 KRT19 CACNB3 EPHB6 CPA1 CTHRC1 TF VMO1 THBS2 SIL1 SLMAP IFT20 SHMT1 AMOT SNX15 CSF3 DAPK2 TBCA EFHD1 FAM20A FABP6 CNTN3 CCL2 CIAPIN1 PODXL DYNLT1 YOD1 ANGPTL2 CD79B PGLYRP1 CALCB OXCT1 L1CAM

Column: mmc1.xlsx-ST8-Unnamed_628
Genes (37): FDX1 EIF4EBP1 MTUS1 FNDC1 LACTB2 SFRP1 SLURP1 BLOC1S3 CX3CL1 NBN ROBO2 CYB5R2 FABP6 EPS8L2 CD248 RGMB NACC1 SPRR3 STAM ATG16L1 EPHB4 SNX9 PPP1R14A RBP5 IL17RA LATS1 ZFYVE19 GCNT1 ASPN CRLF1 SPINK1 DNAJB6 APOC1 TFPI C2CD2L LGALS4 TIMD4

Column: mmc1.xlsx-ST8-Unnamed_629
Genes (38): STXBP3 CD2AP IRAK1 MSR1 CALB1 XG DDAH1 TF SIGLEC10 BAIAP2 IL12B TXNRD1 PAG1 GGCT TARBP2 CD300A GBP1 L1CAM RNF41 NMNAT1 EP300 CEACAM19 VPS37A LAP3 IL17RA ACADSB IL10RB SPINT2 EGFLAM PPCDC SSC5D CFP ILKAP CD14 MST1 KLK7 NBN IGSF3

Column: mmc1.xlsx-ST8-Unnamed_630
Genes (39): APBB1IP STC2 PPCDC LRRC38 FAM171B CYTL1 MAPK13 EIF4EBP1 RNASE6 SMAD1 DAPK2 NFATC3 PECR CLEC4A CLIC5 VAT1 MSR1 MME SWAP70 IL1R2 USP25 RGMA VPS37A CPA4 ARB2A DLL1 NUMB ICAM2 LAP3 CHCHD10 ACP5 ARF6 CALCOCO2 CCL21 CD302 COL5A1 RRM2B AXL AHNAK2

Column: mmc1.xlsx-ST8-Unnamed_631
Genes (39): CRELD2 EP300 TNFSF13B CA4 TPSAB1 SIGLEC9 SFRP1 CDC27 IGFBPL1 LRFN2 CDKN1A CLIC5 CPA1 CMIP SNAP29 SEZ6 THBD RNASEH2A HMGCL SCN4B SCRG1 ABHD14B GALNT7 SMOC1 LACTB2 LMOD1 FCN2 CAMKK1 PCDH12 LCN2 MAPK13 SMAD1 GPRC5C EPS8L2 NXPH3 GFAP STC2 BRSK2 L1CAM

Column: mmc1.xlsx-ST8-Unnamed_632
Genes (39): CA12 CEP85 LAMA4 NRCAM CLEC1A BRSK2 AMIGO2 FMNL1 F10 ENPP2 MARCO STK11 LILRB1 PLXNB3 ASGR1 SCARF2 SFRP1 DNM3 SH3GLB2 HEXIM1 LRP1 CD14 APOBR HTRA2 ENO2 HMGCL PDIA4 S100A12 NMNAT1 PCDH12 CX3CL1 BCL2L11 IL1RN MAPK13 GHR LRFN2 CPVL APOL1 BAMBI

Column: mmc1.xlsx-ST8-Unnamed_633
Genes (38): CA3 PCDH12 WFDC2 PLXDC2 KLK10 CCL2 ACYP1 FKBP7 FAM171B SNCG LBR TLR4 HTRA2 PAMR1 SCRN1 OSCAR PTRHD1 PENK CIAPIN1 EFNA1 F12 GPR158 CLEC1A SETMAR IL34 CD109 NFX1 PDIA4 GIGYF2 GFAP ROR1 PLIN1 OGFR GDF15 CLEC5A LILRA2 IL17RA ESYT2

Column: mmc1.xlsx-ST8-Unnamed_634
Genes (37): XRCC4 TLR4 PYDC1 SMAD2 GCNT1 RNASE6 EIF4EBP1 SCN4B PPM1F ERBB3 INHBB NRCAM FLI1 B3GNT7 CD14 NOS3 GPD1 APOB S100A12 MDK IL4R GIMAP7 SETMAR MAN2B2 ING1 VASN LTBP2 CD200 COL6A3 PTPRF CCDC80 IGFBP3 L3HYPDH DNAJB6 PADI2 DPP6 SEMA3G

Column: mmc1.xlsx-ST8-Unnamed_635
Genes (38): MST1 SCRG1 BST2 BLNK PBLD CANT1 ACOX1 LY96 SEMA6C FGR SCRN1 CCDC80 NRCAM ENOX2 ILKAP VGF PVR XRCC4 LSP1 ITGB5 PLAUR AAMDC PRSS27 PINLYP NFKB1 TFF3 CLIC5 ITGBL1 OPTC EP300 CSF2RB GALNT3 PCBD1 SLMAP FAM20A VIT GALNT10 ATOX1

Column: mmc1.xlsx-ST8-Unnamed_636
Genes (37): MATN2 OGFR CDON SBSN PDIA4 CNTN4 SDC1 HS1BP3 POMC TFPI PCOLCE CACNB3 AIF1L NFATC3 SIRPB1 HSD17B14 PDCD1 DAAM1 GGT1 SEZ6L2 JAM2 HEPH GFER XIAP FCRL5 OTUD6B FETUB MAPK13 TNFRSF10B GCC1 CSPG4 STAM FGFR4 REG1A FAM13A SEMA7A TYRO3

Column: mmc1.xlsx-ST8-Unnamed_637
Genes (37): RNASET2 GPRC5C PCDH12 SCAMP3 GDNF TLR4 SNAP29 CDHR2 TEK LSP1 SNAP25 RCC1 HSPA2 ACVRL1 SPP1 EEF1D NECAP2 FKBPL GALNT10 EGFR LAT IMPACT CHRDL1 ECE1 SMOC2 CILP ACOX1 TARBP2 GPNMB DPT LRIG3 GCNT1 PECR MPHOSPH8 SELE TGFBR3 NXPH3

Column: mmc1.xlsx-ST8-Unnamed_638
Genes (37): LIFR CES1 ARHGAP25 SNX15 RNASEH2A VEGFC ILKAP CD274 TNFRSF21 PDZD2 S100A12 XRCC4 GPD1 KRT19 TYRO3 LZTFL1 CD36 VPS37A MEGF9 TCOF1 CDON GGT1 ITGB5 AIF1L STK11 WWP2 OXT ERBB2 SEC31A ISM1 CHGB LCP1 RPA2 LONP1 BPIFB2 ADAMTSL2 TREML2

Column: mmc1.xlsx-ST8-Unnamed_639
Genes (39): WIF1 THBD SORBS1 CDC26 CEBPA PECR BID LRIG3 IL1R1 CYB5R2 LATS1 PCDH1 CD4 GIMAP7 KRT19 CES3 SPESP1 RWDD1 ECHDC3 IL12RB1 SERPINB8 SCRN1 CDKN1A DAAM1 ITIH4 LSP1 SERPINF2 TNFSF13 LTB SEMA7A FST IGSF9 CA3 PIBF1 NEO1 SCARA5 TNFSF10 CTSS SH3BP1

Column: mmc1.xlsx-ST8-Unnamed_640
Genes (39): MMP7 LY9 PROS1 GCNT1 GHR GGH DNPEP TOR1AIP1 KRT5 ADAMTSL4 NOTCH3 CEBPA CD99L2 SPP1 SLIT2 TCTN3 GBP1 ITGAV KLK14 QPCT IL6 PTPRN2 LATS1 ARB2A DXO LY96 GNPDA2 PRSS8 DPP6 CCER2 IFNLR1 HSDL2 ACYP1 RNASEH2A SMOC2 EPHB6 MPI EEF1D AKT1S1

Column: mmc1.xlsx-ST8-Unnamed_641
Genes (38): DYNLT1 PRSS8 PPP1CC SFRP4 IMPACT CBS FCAMR ILKAP NOTCH3 FGR CPXM1 RNASE6 GGCT TP53 ITGB6 COL5A1 PI3 CALB1 SYT1 ADM EPHA2 ADAMTS4 VASP IL15RA HMGCL CDC26 SPESP1 LRIG3 CTRB1 HNMT MYL3 CELSR2 TXNDC9 HIP1R PECR IL1R1 ISM1 ADAMTS15

Column: mmc1.xlsx-ST8-Unnamed_642
Genes (38): ISM1 ROR1 ARL2BP RNASEH2A ACE PSPN FABP3 HPSE DAAM1 LRRN1 NUMB CD93 FAM13A CSF2RA YTHDF3 PCDH1 RECK BLOC1S3 GALNT7 RBP5 MAN1A2 C1RL IL18R1 HIP1R JAM2 HGFAC NDUFA5 AP3B1 FDX1 PTPRB PTPN1 HRC KHK PLAU DNAJA2 PDGFRA HS1BP3 TP53

Column: mmc1.xlsx-ST8-Unnamed_643
Genes (37): RAPGEF2 GRP TNFRSF19 SDC1 SORCS2 SPESP1 NECAP2 ASPSCR1 SLAMF8 ACE LZTFL1 NSFL1C TF PRKAR2A EPHB6 DNAJC9 ANGPTL1 EEF1D BMPER LRRN1 ENOX2 PTP4A3 DPT DNPEP PLXNB3 INHBB NUMB L3HYPDH LAYN LY6D JAM3 CD4 DMD BAG4 ANXA2 ENG TNFRSF4

Column: mmc1.xlsx-ST8-Unnamed_644
Genes (38): HBEGF CCND2 LRP1 ENAH OTUD6B SCGN TP53I3 SATB1 SH3BP1 CTSO PCDH7 PPP1R2 ANXA2 AZI2 PENK SLAMF8 CD55 CLEC12A TCTN3 DRG2 DYNLT1 ANGPTL2 TEK ELN PLXDC2 POMC PDZD2 CDCP1 ITGBL1 ERBB2 HNMT CPA1 HHEX FABP3 TNFRSF11B FAM13A SPINK1 PIBF1

Column: mmc1.xlsx-ST8-Unnamed_645
Genes (37): BCL2 PALM PDCD1LG2 FDX1 SEMA3G IGSF9 OGN SCARA5 QDPR EVI5 STC2 PECR SPINK1 MSR1 RCC1 STAT2 SERPINE2 MDK TOR1AIP1 CD300LG PRKAR2A TINAGL1 FAP SLIT2 USP25 CPA1 MFAP5 PLXDC1 CPPED1 CELSR2 HAVCR2 MAMDC2 MAPK9 PCOLCE FABP6 CLEC11A LRRN1

Column: mmc1.xlsx-ST8-Unnamed_646
Genes (37): ALCAM RARRES1 STC2 TREM2 IL18 WWP2 VASP PTPRM NTRK2 PROS1 PHYKPL RASSF2 GMPR2 APOBR GALNT2 NHERF1 LAYN ERBB3 SH3BP1 EPHA1 FMNL1 BAMBI AAMDC RNASEH2A SATB1 PRSS27 CD72 IRAK1 TRIM24 PTPRK SCN4B TFPI2 RBPMS2 BTD TXNDC9 FABP6 SCAMP3

Column: mmc1.xlsx-ST8-Unnamed_647
Genes (37): RET ANG CFB SEC31A TOR1AIP1 SCARF1 SGSH C1RL NOTCH2 TRIM24 ANGPTL4 AGT SERPINI1 FMNL1 DNAJB6 SEMA3F BAMBI TPD52L2 YTHDF3 SPESP1 IL32 CD48 DAG1 ASGR1 WDR46 CPB1 IL17RA CCDC134 ADAM9 RAPGEF2 AP3B1 PTS MILR1 VWA1 STAMBP CNTN4 CD27

Column: mmc1.xlsx-ST8-Unnamed_648
Genes (37): NDUFA5 USP25 MST1 CRIM1 AMIGO2 ASPSCR1 SORT1 NHLRC3 ITPR1 ECE1 GFRA1 BTN3A2 PAFAH2 HBEGF ARHGAP25 APOC1 AKT3 TXNDC9 PLAT COCH DYNLT3 IL18BP CTRB1 OSMR NUCB2 F11R CCDC134 CD109 ING1 EGLN1 IL17RA CSF1 AGR3 FSTL3 FAM13A TWF2 CDH15

Column: mmc1.xlsx-ST8-Unnamed_649
Genes (37): NFATC3 DSCAM OSM AZI2 TINAGL1 AP3B1 L1CAM PRKAR2A CLIC5 FUOM CSF2RA ACHE VEGFC ART3 SCN4B LILRB4 LAP3 ADM HAVCR2 BCHE KLK7 PDGFC PTPRK TNFSF13 ABHD14B EHBP1 NID1 TP53 COL1A1 RTN4R GDF15 SYTL4 C1GALT1C1 LRRN1 SCG3 CDH2 COLEC12

Column: mmc1.xlsx-ST8-Unnamed_650
Genes (36): THOP1 NXPH1 ANPEP PEAR1 C1QTNF1 SCARF1 SERPINE1 HBEGF CD22 PACS2 CCL2 THY1 SH3BP1 CLIC5 RGMA PTPRF SATB1 TDP1 MDK GRPEL1 SCG3 EFNA4 NCS1 FARSA DNAJC21 HGF CPPED1 DNPEP PDIA4 AHNAK2 HCLS1 ECHDC3 COL15A1 MMP7 ACE FBLN2

Column: mmc1.xlsx-ST8-Unnamed_651
Genes (37): PLA2G15 CD34 LRFN2 CPM CA14 SERPINE1 AMIGO2 SFRP4 FOXJ3 SFRP1 STK11 PTPRB NADK CNTNAP2 GMPR2 LCP1 TNFRSF1B MIF LMNB2 DTNB TOR1AIP1 IDUA PRKAR2A GALNT10 FGFR4 GBA1 CCND2 STAT2 DXO MMP9 EPHA1 PGLYRP1 DNAJB6 ADH1B PTPRC ENO3 FDX1

Column: mmc1.xlsx-ST8-Unnamed_652
Genes (38): NFKBIE CD86 IL3RA CNPY4 SKAP1 CA3 CRIM1 PPP1R14A ST6GAL1 ACVRL1 PDIA4 RAPGEF2 ADAM23 PENK PILRA MILR1 TNFSF13B CNTNAP2 TPPP3 MYCBP2 CLEC11A LDLR EFHD1 TYRO3 BMP6 AIF1 KRT5 CYTL1 CDA APOC1 FLT1 STAT2 ATXN2L CCL27 BCHE TXNDC9 HYAL1 MST1

Column: mmc1.xlsx-ST8-Unnamed_653
Genes (38): FGR PALM INSR RNASE4 IL3RA REG1A PAK4 USP28 PAFAH2 AOC3 AP3B1 SPINT1 CBS FBLN2 GFAP IL6R USP25 LRRFIP1 AIF1 APOA4 CA12 RNF41 NCS1 TPK1 AP1G2 RCC1 MB PTPRF EPHB4 TPPP3 RFC4 CLU CTHRC1 NFATC3 ITPR1 NAMPT TLR4 GPNMB

Column: mmc1.xlsx-ST8-Unnamed_654
Genes (36): BCAM ECM1 NRCAM MASP1 PRSS22 NEXN LGALS8 EDA2R CD274 SYTL4 ADA SBSN BCAT1 HS1BP3 FCER2 ICAM3 APOBR SERPINE1 RGMB PTN TIPE2 XG HBEGF COMP HEG1 ERBB3 IGSF3 TNFRSF10B SNAP29 XRCC4 RRM2B VNN2 ULBP2 TRIM24 SNCA VSIG2

Column: mmc1.xlsx-ST8-Unnamed_655
Genes (37): TPSAB1 STK11 MEGF9 HCLS1 PRKAR2A LRRFIP1 FLT1 BTN2A1 CD300A ANGPT2 TNC BAG4 TDP1 DAG1 IL3RA TGFBR3 LSP1 ENOX2 PCYT2 CCDC134 AMOT FLT4 WWP2 SPINT2 TNFSF13B SERPINB6 XG SEMA3F MSRA HIP1R HGFAC ERN1 PPL NEO1 CD72 SELPLG CCL2

Column: mmc1.xlsx-ST8-Unnamed_656
Genes (37): TYRO3 DNAJB6 VAMP8 CD302 LYVE1 PTPRN2 CA3 F10 SORCS2 EHBP1 CEBPA CA14 CD36 GFRA1 F11R RCC1 DMD ESYT2 RABEP1 DLL1 LILRA2 ALDH5A1 PPL CD248 CCL21 GCHFR SLITRK1 GLIPR1 PTN NECAP2 C2CD2L LETM1 HHEX SATB1 ITGAV SERPINF2 LGALS8

Column: mmc1.xlsx-ST8-Unnamed_657
Genes (37): LRIG3 MZB1 SMTN PRSS8 COL1A1 NOS3 TLR1 HSPG2 COL6A3 PI3 COLEC12 HCLS1 HS3ST3B1 VSTM2L TIMD4 CTSH OXT IGBP1 AIF1 IGFBPL1 STAT2 FUT8 AMOTL2 PTN CNPY4 AXL KLK11 IFNAR1 BID CGREF1 CHI3L1 BTN2A1 DPP6 FABP3 OSCAR CPB1 TP53I3

Column: mmc1.xlsx-ST8-Unnamed_658
Genes (38): CLEC4A ALDH5A1 FGR MST1 OGN MIA OCLN ASPN CD83 TP53 ISM1 TIMP4 SLITRK1 IFT20 BCL2 FOLR2 LCN15 PAK4 STIP1 CLMP HIP1R AOC3 FCER1A CLSTN2 B3GNT7 YOD1 IGSF21 SERPIND1 PIBF1 AMOTL2 CEBPA CGREF1 C5 COL15A1 NIT1 TFF3 SMOC1 SLAMF6

Column: mmc1.xlsx-ST8-Unnamed_659
Genes (37): SORCS2 CPB1 KLRB1 CEACAM19 F10 RCOR1 LRRC25 SERPINB8 CFI HS1BP3 FAM20A TRIM24 IL18 FCN2 GNLY CNTN3 CRLF1 TMEM106A TIPE2 TNFRSF10A IL17D ACVRL1 NBN RASSF2 CD58 PDCD1LG2 PCDH1 ANXA2 CLSTN2 SEMA4C ATG16L1 PACS2 IFT20 LDLR AMOTL2 SRPK2 SNCA

Column: mmc1.xlsx-ST8-Unnamed_660
Genes (36): AMBP RNASE4 STAM AMOT EFNA1 TXNDC15 FABP3 CD2AP SCT SNCG FABP4 SGSH CCND2 PPCDC NOTCH2 FUOM MARCO MSRA CASP10 HCLS1 DBN1 CSF3R CA3 CD36 CTRB1 VASP LMNB1 BMP6 TNC GPNMB DDR1 CFP CAPG FGFBP3 ITGB2 HNMT

Column: mmc1.xlsx-ST8-Unnamed_661
Genes (37): CSPG4 SMAD1 TREH IDI2 SERPINB9 DFFA IL12RB1 IFT20 RBP5 PGF CTSO CLEC11A HEG1 DAPK2 VAMP8 AZI2 CDH15 CDH5 MASP1 TP53 SERPINI1 NECAP2 CD22 FGR VSIG4 SLITRK1 TARBP2 HHEX SWAP70 C2CD2L SETMAR CLEC10A EGFLAM PLIN3 ACP5 IL1R2 OGN

Column: mmc1.xlsx-ST8-Unnamed_662
Genes (37): ACE TNFAIP2 GM2A TIPE2 LACTB2 GALNT2 OLR1 JUN PIBF1 VSTM2L VPS37A ITGAM PODXL HS6ST1 CTSH GMPR2 DSCAM CFH TF BRSK2 PODXL2 SERPINB9 CPVL FAM171B LAYN SIAE OCLN AGR3 CRYBB1 CFP NBN ANPEP PAMR1 CCDC80 NCR1 LY9 CDH5

Column: mmc1.xlsx-ST8-Unnamed_663
Genes (34): MSRA KLK8 CDH3 PI3 YOD1 RP2 NXPH1 SEZ6L2 ARB2A SYTL4 ANXA2 SERPINF2 ICAM1 JAM2 PPCDC CD40 LTBP2 CHRDL1 AMOT IL32 SPINK1 PNLIP NMNAT1 AHNAK2 IFT20 FCGR2A NOTCH2 GIGYF2 SLIT2 EPHA1 CD274 PEAR1 QSOX1 CPVL

Column: mmc1.xlsx-ST8-Unnamed_664
Genes (37): GIPC2 NEO1 AKAP12 NBN INPP1 STC2 IDUA SMAD1 DNER DPT C2CD2L STC1 RNF149 RBM17 LY96 VASP ABCA2 THBD PIBF1 DPP4 NT5E PLAU PLA2G15 RP2 NUCB2 HMGCL VWA1 SMAD2 HSPG2 ITPR1 ACP6 GIGYF2 CD86 VAT1 TDP1 CLEC11A ATG16L1

Column: mmc1.xlsx-ST8-Unnamed_665
Genes (37): BAMBI SMAD3 RSPO3 BRSK2 ERBB2 NFKBIE TNFRSF12A MB ERP44 YTHDF3 GALNT2 OSM CTSH SIGLEC1 ADAM23 CLMP WDR46 PPCDC CD14 CIAPIN1 FBLN2 AGRP CNPY4 CAMKK1 MAN2B2 RP2 STX4 SLAMF1 PTPRS CD2AP HTRA2 PTPRN2 CTSO ACP6 PINLYP SYT1 CDON

Column: mmc1.xlsx-ST8-Unnamed_666
Genes (36): SPARC CPVL STX4 ADAM8 TNFRSF6B SCG3 CD7 DAPK2 FABP4 CPXM2 TIE1 SELPLG CD300E ASPSCR1 IL34 SDC1 HAVCR2 IL32 CD276 SCARA5 SERPINA5 NRCAM CFI NCR3LG1 USP28 SMAD1 C1QTNF5 TIMP4 XIAP HAO1 CES2 EIF4EBP1 ACP6 CLSTN3 NBN COMP

Column: mmc1.xlsx-ST8-Unnamed_667
Genes (36): ACOX1 ASPSCR1 IL6R PPCDC ANPEP SORCS2 GIGYF2 AIFM1 CILP SMOC2 BTN3A2 ADAMTS16 VASN EP300 PTPRB CD276 INSR BRSK2 SERPINE1 ACP5 ITPR1 FUOM STX4 PAK4 ZHX2 COMMD1 CLEC12A SPARCL1 GCHFR AIF1L BCAM LACTB2 GGH PAMR1 L3HYPDH AZI2

Column: mmc1.xlsx-ST8-Unnamed_668
Genes (35): MAPK13 NFKB1 SCG3 EPHA1 SMAD2 DNAJB14 HEPH FABP3 GM2A ADAMTSL4 SCN4B LSP1 PGD CTSC ARHGEF1 TNFRSF21 ANGPT2 CD22 PON1 PXN FAM3C THBS4 LGALS4 RNASE6 PDCD1LG2 CPVL BRSK2 APOL1 CPPED1 NMNAT1 PPL CD8A LIFR AIF1L AZI2

Column: mmc1.xlsx-ST8-Unnamed_669
Genes (35): SERPINE1 TIMD4 GLB1 IL2RA LYVE1 AMIGO2 FKBPL MAN2B2 CPVL EPHA4 CNTNAP2 CD58 PENK CIAPIN1 RNASET2 SIAE OTUD6B GMPR2 HYAL1 GIGYF2 GGT1 SCRG1 MPO PCDH12 SPINT2 MAN1A2 DNAJB14 DKK3 STC1 CD276 SUSD5 CD84 TNC ITGB6 CHI3L1

Column: mmc1.xlsx-ST8-Unnamed_670
Genes (35): FGF23 DPT CPPED1 TNFRSF17 PRRT3 KRT19 NPL SMAD2 VAMP8 EIF4EBP1 KLK6 SEC31A IGSF21 VAMP5 ADAMTSL2 JAM3 CNTNAP2 CD4 CD79B MILR1 VSIG4 CCL21 CCL25 PLIN1 DTX3 NADK S100A12 ACOX1 IL3RA EIF4G3 CTSC GIGYF2 LAYN SOX9 ITGAV

Column: mmc1.xlsx-ST8-Unnamed_671
Genes (34): EP300 APOM POLR2F SERPINI1 CFC1 EPO ISM1 TNFRSF10B VASN NOTCH2 SMAD2 APBB1IP CD86 ITIH4 NOTCH3 PAFAH2 LGALS8 VSTM2L ERBB2 CELSR2 ARHGAP25 IL17D TK1 AIF1L COMP IL15RA PVR SCRN1 FKBPL GLB1 MILR1 PALM IL1RN IL3RA

Column: mmc1.xlsx-ST8-Unnamed_672
Genes (34): SYTL4 UNC5D FKBPL CD163 HEPH QPCT RECK NXPH3 YOD1 MAPK13 LGALS8 MAPK9 LRRFIP1 FLT1 CDC26 CRLF1 ANPEP PRRT3 MAP2 KRT8 HNMT OSCAR MB GCNT1 GALNT10 CAPG MAN2B2 SLAMF8 KRT19 ACTN2 TNFRSF19 ERBB3 SCARA5 MAMDC4

Column: mmc1.xlsx-ST8-Unnamed_673
Genes (34): VWA1 SIL1 PCDH12 PLA2G15 RBP5 PLIN3 LATS1 B3GNT7 TDP1 PTPRK MAGED1 IGF1R ILKAP IL16 PROS1 CD27 CPA1 DYNLT1 NFASC ENPP2 ADAMTSL2 KRT19 LPCAT2 C2 ACRBP SLITRK2 CD28 TK1 ERN1 EDA2R APP AIF1L LRRFIP1 PTN

Column: mmc1.xlsx-ST8-Unnamed_674
Genes (35): MAMDC2 RSPO3 PPL GGCT SMAD5 CNPY4 FSTL3 DCTPP1 FMNL1 TINAGL1 NOTCH3 BLNK LPCAT2 DAAM1 S100A12 TYRO3 TLR1 ATG16L1 ITIH4 CLEC14A ELN PODXL2 LILRB2 LATS1 IRAK1 GFRA3 PTN IL6R HYAL1 FKBPL ACTN2 TNR MCTS1 TREML2 APOC1

Column: mmc1.xlsx-ST8-Unnamed_675
Genes (34): GIMAP7 TFPI2 DGKA PAK4 ADAMTS15 KLK11 NUMB KRT19 CA14 CD2AP NRP2 CDH2 SEZ6L SCRN1 PTPRB FABP4 RAPGEF2 HS3ST3B1 EEF1D IL17RA CSF3R QPCT SELPLG MTDH QSOX1 NOTCH3 RFC4 SERPINB6 ALDH5A1 SUGP1 CRTAC1 ALCAM STC2 A1BG

Column: mmc1.xlsx-ST8-Unnamed_676
Genes (35): ACP5 RGMA SPRR3 CGREF1 ICAM3 CNPY4 CD83 FLRT2 CFB NFASC USP25 ENTPD5 LY96 CHGB TNFRSF11B PECR SLAMF7 LATS1 ALDH5A1 CD200 BMPER GCHFR SLAMF8 PMS1 CSPG4 DDHD2 BAMBI ING1 FBLN2 CACNB3 SUSD4 NUMB DGKA AMOTL2 COLEC12

Column: mmc1.xlsx-ST8-Unnamed_677
Genes (35): BOC SFRP4 SNCA PAK4 PDGFRB LMOD1 DTNB SLAMF8 LDLR PPP1R12A RNASEH2A SNRPB2 ADA CST6 RBKS KLK13 NTRK2 ENTPD5 VAT1 CLSTN3 ILKAP AMOTL2 CCL21 LY6D NOTCH3 ABHD14B LACTB2 DBN1 COL15A1 LGALS9 PXN ITGB2 CPA1 PENK KYNU

Column: mmc1.xlsx-ST8-Unnamed_678
Genes (36): CLSTN2 PDGFRB PBLD RALY CPA1 FABP6 NOMO1 KLF4 NUMB CAMKK1 LMNB1 STC1 FLT1 MYBPC1 PTS THOP1 FUT8 SCG2 RELT TNFRSF11B MASP1 REG4 REPS1 DAAM1 FGFR2 LMNB2 VAMP8 SPESP1 OSCAR CLIC5 AKAP12 PIGR COL3A1 VSIG4 FMNL1 SNCA

Column: mmc1.xlsx-ST8-Unnamed_679
Genes (35): SUSD4 NCR3LG1 NT5E HGF TNFSF13B CD48 ANG FABP6 ANGPTL2 HS6ST1 ADAM9 METAP2 LRFN2 EEF1D OCLN TTF2 CIAPIN1 NFYA EDA2R ACRBP SLAMF8 RALY DTX3 BAIAP2 IL17RA JAM3 BLNK BCHE MTUS1 MST1 TNC LAMA4 ACVRL1 GNLY FAM13A

Column: mmc1.xlsx-ST8-Unnamed_680
Genes (35): NEO1 TXNRD1 PECR NCS1 PALM LMNB1 SCG2 ING1 CPA1 LRRN1 VAMP8 GDF15 PTPRK TXLNA TCN2 PLIN1 PPL GLIPR1 ADAMTS16 NFATC3 SUSD4 KDR LAP3 CDH5 CLEC4A CLEC4G KLRB1 CA12 UBE2L6 ATG16L1 EP300 TLR4 LIFR RNASE4 BOC

Column: mmc1.xlsx-ST8-Unnamed_681
Genes (36): RP2 PACS2 CMC1 METAP2 APOL1 CSF1R FAS CC2D1A MEGF9 CPM APOC1 CD2AP SH3BP1 LAIR1 FGFBP3 TLR3 SUSD2 VSTM2L MYBPC1 BOC CD300E KLK8 RNASEH2A GPRC5C CLIC5 FABP6 ASPN IGF1R PTPRC CRIM1 MAPK13 LRIG1 SEMA4C CSF3R ADAM12 XRCC4

Column: mmc1.xlsx-ST8-Unnamed_682
Genes (36): LRFN2 DAPK2 MPO VASN RNF149 CX3CL1 NPL YOD1 SERPINB9 DXO CD36 SNAP29 CSPG4 PCDH12 CLIC5 MERTK MYBPC1 ACP6 GFRA2 SPESP1 RFC4 FRZB CFH PRSS8 DNM3 ST6GAL1 LRRC59 LYVE1 ING1 NFYA SEMA3F CC2D1A TOR1AIP1 CDH1 LAIR1 FGF12

Column: mmc1.xlsx-ST8-Unnamed_683
Genes (35): COL15A1 EPHB4 RSPO3 NFYA SPINT1 PKD1 TNFRSF10B LILRA5 LRRC37A2 ADA CCL13 MYL3 VAMP5 SERPINF2 RECK ROBO1 GORASP2 STK11 MCAM GPR158 FAM13A PSRC1 PTRHD1 MYL11 TXNDC9 NCR1 DDHD2 PDIA4 ATG16L1 CDH5 FAM171B CEACAM19 HIP1R VIT LAP3

Column: mmc1.xlsx-ST8-Unnamed_684
Genes (35): SORCS2 SCRN1 VSIG4 CD2AP AREG FNDC1 NINJ1 ACP5 HSPG2 CRYBB1 TLR4 NCAM1 IFNGR2 GALNT10 LRRN1 CFC1 DDR1 CXCL16 AP3B1 DXO CLIC5 CTHRC1 RNASET2 IL4R TNFRSF11A CEBPB SUSD2 CD40 LACTB2 CD276 BCAT1 PI3 CA3 PSRC1 PI16

Column: mmc1.xlsx-ST8-Unnamed_685
Genes (36): SERPINI2 RGMB DAPK2 PRKAB1 IL16 SNED1 CLMP OGN SH3BP1 XRCC4 RELT PTPRS PDIA4 SORT1 HS3ST3B1 BECN1 COMMD1 NCAM1 HBEGF TNFSF13B MAP2 ARL2BP CIAPIN1 FGR MYL3 FCGR2A EPHB4 PTPRZ1 GM2A ITGB5 CALCA IGSF3 ADAMTSL2 FLT4 AP2B1 TLR4

Column: mmc1.xlsx-ST8-Unnamed_686
Genes (34): FNDC1 VWF TOR1AIP1 SWAP70 SSC5D QPCT CD58 DDT TIMP4 STC1 CD83 ENAH LRRC59 CILP CD300A PRKAB1 SIL1 RP2 DXO POMC PRKAR2A LACTB2 HS1BP3 CCL22 SHMT1 CTSC XG LTBP2 EP300 NPTX1 ORM1 TLR4 ILKAP LCAT

Column: mmc1.xlsx-ST8-Unnamed_687
Genes (35): TXNDC9 LAYN GFRA3 HEPH PVR NMNAT1 MYL3 IGSF3 TGFBR3 DLL1 RCC1 GIMAP8 CD302 SNX9 NECAP2 CFI RSPO3 PDCD1LG2 GLB1 LCN2 CNTN2 MAPK13 TFPI2 NCAM1 STAT2 ENOX2 RNASE4 ACP6 L1CAM SORBS1 DXO LDLR DAAM1 SEMA7A NFASC

Column: mmc1.xlsx-ST8-Unnamed_688
Genes (35): IL12RB1 WWP2 MIA FABP4 IL1R1 ARL2BP BID PRKAB1 MYL3 TPPP3 AP3B1 STXBP3 PTRHD1 POMC AHNAK2 IGFBPL1 ADAMTSL2 HEG1 GORASP2 CLEC14A IL2RA AKAP12 MVK EPS8L2 EEF1D CD300A MEGF10 TREM2 NPTX1 TK1 PIBF1 PIGR SUGP1 GPNMB NOTCH2

Column: mmc1.xlsx-ST8-Unnamed_689
Genes (32): TRIM24 PDGFC DCN CFH RAB6A DLL1 STX4 BTN2A1 ITIH4 PECR CEBPA IL6 DPEP2 NXPH3 LY6D MASP1 SCARF2 TXNDC15 CD200 ANXA1 CNTN2 MARCO CXCL9 ARF6 ACP5 LY9 SFRP1 PLXNA4 CIAPIN1 GIMAP8 HAVCR2 RCC1

Column: mmc1.xlsx-ST8-Unnamed_690
Genes (34): HSPG2 CLEC1A INPP5D SIRPA ENPP2 CD276 RNASEH2A SMOC1 NGF LRRC25 WWP2 HBEGF HS6ST1 TP53 VNN2 QPCT TNR EIF4EBP1 LRIG1 GIMAP8 NTRK2 PBLD MCAM PLA2G15 ACE S100A12 CYTL1 C5 TCN2 HCLS1 ANPEP CDC27 STC1 NELL2

Column: mmc1.xlsx-ST8-Unnamed_691
Genes (35): CEBPA SLITRK1 NGF F10 NEDD9 BID ASGR2 ANG CLMP EP300 WWP2 PRKAR2A DGKA SLIT2 MERTK EPHA1 CCND2 ACY1 TNFSF10 CLEC10A PDGFRA PLAU CALB1 ANXA1 MTUS1 SH3GLB2 SCRN1 COMMD1 NFASC LAMA4 CXCL11 ANXA2 CCDC80 CSF1R GFAP

Column: mmc1.xlsx-ST8-Unnamed_692
Genes (35): HYAL1 CD300E CCND2 BID PTPRN2 TNFRSF13C CD99L2 ABL1 ACYP1 CEBPA LY6D MATN2 PTPRS CTRB1 NRCAM GLRX5 CXADR ANXA1 INPP5D PLAUR OSMR AP1G2 CACNB3 EFNA1 MAPK13 ENG FNTA STAT2 PDGFRB SRPK2 GPRC5C CTSC ITGAM TEK IL32

Column: mmc1.xlsx-ST8-Unnamed_693
Genes (33): LCAT IL18BP ANGPTL7 APOB LTBP3 PCDH12 NRP2 TP53 SEL1L CDON PGF NAGK ITPR1 ILKAP GLB1 RALY GPD1 PHYKPL HRC GLA DNM3 TIPE2 HEXIM1 CEBPA RECK SCG2 NTRK2 NEDD9 CLEC11A TPPP3 CHRDL1 VASP KCTD5

Column: mmc1.xlsx-ST8-Unnamed_694
Genes (33): GPR158 ACE GALNT2 NUDC VSIG10 PRSS53 LSP1 TNF ASS1 LRP11 PTP4A3 AOC3 AMOT NFX1 TIMP2 ADAM12 RNASET2 C1QTNF1 CHCHD6 YTHDF3 S100A12 ADAMTSL4 IMPACT PRRT3 LGALS4 ANXA2 PTPRC FAM20A CPB1 CD28 LAMP3 FBLN2 SERPINA5

Column: mmc1.xlsx-ST8-Unnamed_695
Genes (32): ADAMTSL2 KDR PI16 CDON JAM3 BOC SCG3 SPINT2 PPM1F CTSS SCRN1 LZTFL1 ABL1 CD34 ANXA2 KLK6 QDPR TFPI ACTA2 CTRB1 PSIP1 IL32 NDUFS6 IFT20 SIGLEC1 ASPSCR1 IL4R PDCD1LG2 CCND2 ADAM8 TK1 TRIM24

Column: mmc1.xlsx-ST8-Unnamed_696
Genes (33): UNC5D SERPINE1 EPHA2 EFHD1 COMP CLEC11A SH3BP1 RARRES1 FBP1 LAIR1 ITIH4 MYBPC1 EDN1 PCDH7 GCNT1 AZI2 SCG3 TP53 NAGK EGFR CD5 ADAMTS1 CD244 IL1RN NBN SORD HCLS1 ITGB5 HIP1R PPY TNFRSF17 PHLDB1 RNASEH2A

Column: mmc1.xlsx-ST8-Unnamed_697
Genes (32): SCARF1 PRKAR1A SLITRK1 CFP FNDC1 SERPINI1 DKK4 ACYP1 EPHA2 ACE ANGPTL1 TNFSF14 ROBO1 LPCAT2 PRSS53 PSRC1 TNFRSF6B PPCDC OSCAR QPCT TNFRSF21 VWF GALNT2 ILKAP SORCS2 CDA SERPINE1 FLT1 SPOCK1 AGT CPPED1 TOR1AIP1

Column: mmc1.xlsx-ST8-Unnamed_698
Genes (33): DAAM1 FAM3B CRELD1 THBS4 SEMA7A GALNT2 SMAD1 IL3RA GMPR2 NID1 IL32 ATOX1 CLEC14A TXNDC9 AP1G2 TNFRSF21 IFNLR1 IGSF3 IL1R2 TNR FABP3 MAD1L1 INSR ART3 SERPINA1 C7 SUSD2 HSPB6 PPP3R1 SPAG1 PSIP1 CNTNAP2 VEGFA

Column: mmc1.xlsx-ST8-Unnamed_699
Genes (32): MILR1 ADAMTS4 DGKA EDA2R EPHB4 SCG3 PRCP KYNU ISM1 HPGDS EEF1D TNFAIP8 OGN SERPINA1 APOC1 ITPR1 CELSR2 LGALS8 B3GNT7 MAN1A2 AMOT PLA2G15 AP3B1 PRSS27 BRSK2 FAM13A SPP1 SORD SPINT1 ERI1 BECN1 CHCHD10

Column: mmc1.xlsx-ST8-Unnamed_700
Genes (33): THBD SIGLEC8 LRRFIP1 ENTPD5 EPHA4 IMPACT ADH1B IL3RA LRRC59 SERPINA3 CSF2RB BCAT1 ADAMTS15 FNDC1 IL6R HBEGF IL1R1 FAS CPVL CRHBP SPOCK1 OSM PRUNE2 SORD CTSH SERPINE1 PDZD2 CD58 PAFAH2 SMOC1 PCDH1 KLK7 BLNK

Column: mmc1.xlsx-ST8-Unnamed_701
Genes (33): EPHB6 C7 PRAP1 NCAM1 TNFRSF12A GIGYF2 IL6 KLK11 ADA CSPG4 TXNDC5 SPOCK1 CNTNAP2 PECR CD8A HS6ST2 NRP2 TCTN3 CD80 TNFRSF19 IFT20 LGALS8 IGSF3 CD48 SPINK6 LAYN IL18R1 LZTFL1 ACTN2 PRKAR2A PTN RALY HSD17B14

Column: mmc1.xlsx-ST8-Unnamed_702
Genes (33): VSIG2 PRKAB1 CD55 SMAD2 CGREF1 NELL2 LY6D SH3BP1 CNPY4 DNMBP NOTCH2 C7 HNMT ERI1 CEBPB MPHOSPH8 CNTNAP2 CD300A CLEC1A SATB1 CALCA ROBO2 LRRFIP1 NBN IL3RA ICAM3 CELSR2 FGFBP2 REG3A CCL22 RNASEH2A CPXM2 SUSD4

Column: mmc1.xlsx-ST8-Unnamed_703
Genes (34): PDGFC CFB AOC3 TXNDC9 MAN2B2 SIGLEC10 LGALS8 PAMR1 DLL1 SPINK1 DDAH1 CALB1 ITGB2 SPESP1 CLEC7A MATN2 PAK4 PPCDC PTN ENO3 LRCH4 BOC LRPAP1 F11R BTD TLR1 SPINT2 CILP IL3RA ANG AMOTL2 PLEKHO1 NUCB2 CNTN2

Column: mmc1.xlsx-ST8-Unnamed_704
Genes (34): CLSTN2 DTYMK ERI1 MSR1 LGALS9 AP3B1 LGALS8 TNFRSF19 HAVCR2 MYBPC1 GAS2 NPTX1 SMAD1 TCN2 B3GNT7 ENG LRRFIP1 TXNDC5 SMOC1 RPA2 COL1A1 APBB1IP SERPINB6 RTN4R FAM13A ACOX1 AXL SNCA KLF4 ALDH5A1 CHRDL1 SCRG1 VWC2 LIFR

Column: mmc1.xlsx-ST8-Unnamed_705
Genes (34): SORBS1 LRRN1 ECHS1 LCP1 AIF1L BRSK2 HGF LRCH4 ALDH5A1 CRLF1 RWDD1 LRRFIP1 PTN LCN2 SBSN TNFRSF10A DNMBP BLNK STC2 CSF1R SERPINA5 ARSB C2 ANPEP AMOTL2 PSRC1 GIMAP8 CPM TNC LMNB1 JAM2 CA4 CCDC134 HRC

Column: mmc1.xlsx-ST8-Unnamed_706
Genes (34): VAMP8 PTP4A3 DNAJB14 NHLRC3 PTPRC REG3A DPT CPVL AMOTL2 BAMBI EDN1 VWA1 TGFBR3 LRIG1 PRKRA DYNLT3 CPQ PTN MIA MOCS2 S100A11 SUSD2 ST6GAL1 CD34 LZTFL1 LILRB1 PLAUR HBEGF SSC5D SERPINB9 CD40 DBN1 NIT2 AKT1S1

Column: mmc1.xlsx-ST8-Unnamed_707
Genes (33): RSPO3 SCARF2 CLSTN3 BECN1 EHBP1 FKBPL NT5E CDON ANXA1 FLT3LG DTYMK CLSTN2 SH3BP1 CDHR5 ERBB2 TXNDC5 ITGBL1 SERPINB6 YOD1 QDPR TINAGL1 CALB2 CPXM1 FCGR2A PLAU GIGYF2 GFRA2 SMOC2 PRKAR2A HYAL1 GNLY BMP6 NOTCH1

Column: mmc1.xlsx-ST8-Unnamed_708
Genes (33): CD163 LATS1 ALCAM HCLS1 RET FGF12 EPHA2 SCLY SATB1 RECK IL33R TOR1AIP1 NPTXR SCARA5 LRRC25 IL18BP PTPRS CDA GNPDA2 CTHRC1 ATG16L1 INPP1 GNLY RARRES1 FABP4 LMNB1 NEDD9 SERPINA5 DNAJA2 ALDH5A1 SMAD2 DNMBP LRRC59

Column: mmc1.xlsx-ST8-Unnamed_709
Genes (33): SPINT1 RGMB PCOLCE PI16 MAN2B2 METAP2 GLRX AMOTL2 VSIG10 PROS1 CD207 LEO1 ERMAP EFHD1 WFDC2 CD2AP CTSS TXNDC9 MMP9 NIT2 AGT NOTCH3 TNFRSF21 ACP5 THY1 TREM2 IL2RA ARSB SPON2 LMNB1 RP2 TPPP3 NCAM1

Column: mmc1.xlsx-ST8-Unnamed_710
Genes (33): CDH2 EPHA2 PTGR1 IQGAP2 AP3B1 STC1 PTPRM KIRREL2 XG FCGR2A LRIG1 DDHD2 KHK SNED1 EPHB4 AOC3 ACOX1 DTYMK BCAT1 ITGAM BCHE SERPINI1 NUMB CLSTN2 PRKAB1 THOP1 CRHBP FSTL3 SKAP1 ABL1 METAP2 CPQ ART3

Column: mmc1.xlsx-ST8-Unnamed_711
Genes (33): SERPINB9 EFNA4 ADAM9 NSFL1C HBEGF SLAMF8 ANGPTL1 TCTN3 PRSS27 AIF1L NPTXR RBP7 APOA1 RP2 CXCL10 FBLN2 CSF3 CNTN2 MAMDC4 TNFRSF21 SOX9 AKAP12 NCS1 CD302 PLAT TRIM24 FBP1 FLT4 PLIN1 AIF1 GNLY SEZ6L2 IGSF3

Column: mmc1.xlsx-ST8-Unnamed_712
Genes (34): CD4 ACP6 AP1G2 FLT3LG DTX3 GRHPR PRKAR2A CDH5 NACC1 AGRN DTNB NAGK BAG4 VASN CWC15 PPP1R2 DNAJB14 EPS8L2 THBS2 CPA1 ENAH KLK15 SMOC1 ARSB IL15RA NPTX1 SPINK6 EIF4EBP1 ANGPTL7 CRIM1 NID1 LMNB1 C1RL PLA2G7

Column: mmc1.xlsx-ST8-Unnamed_713
Genes (34): TIPE2 PALM FCGR2A METAP2 PRSS53 LMNB1 EP300 SATB1 PAG1 DYNLT3 FKBPL PEAR1 GIMAP8 TNFSF13 CTBS MERTK DSG3 NPL RGCC IQGAP2 DAG1 WNT9A VIT FABP6 F10 PTGR1 SERPINA3 MARCO CPQ MAMDC2 ST6GAL1 CLGN CELSR2 COMMD1

Column: mmc1.xlsx-ST8-Unnamed_714
Genes (33): TNFRSF19 CTSC CD248 METAP2 FLT3LG DKK1 F11R KRT19 MMP7 ABCA2 NGF CLEC1A STX4 STAT2 BLMH REG1B PLA2G15 EHBP1 CD302 RP2 SERPINE2 EFNA1 DRAXIN C2CD2L PTRHD1 HEPH FLT1 IL17RA MAD1L1 SPOCK1 VGF ERBB3 SERPINB9

Column: mmc1.xlsx-ST8-Unnamed_715
Genes (34): CCDC80 IL17C EPS8L2 SFRP4 SCRN1 EGFR IGF1R HHEX SERPINB9 QPCT ANXA1 TNFRSF13C TPPP3 ICAM2 NHLRC3 ACP6 CDH5 ERN1 FNTA ING1 STAMBP ISLR2 SIGLEC1 LATS1 PTGR1 DDAH1 C7 COL1A1 C2 INSR APOA1 HCLS1 IFT20 PIGR
